Source: Rummagene, which extracts columns of genes from supplementary tables. Genes are given as human symbols even where the study used another organism, and not in the table's order.

Genes (1433): LDHAL6B, SLC9A4, TCHH, LIPC, KIFC1, ADGRF5, EDN3, MT1M, SLC1A4, PLK4, CD248, SUSD4, CDCA5, TK1, CTLA4, IL18, C1QC, TRO, IQGAP3, NCKAP5L, KCNA6, PDCD1, CLEC11A, APBA1, KCP, LPA, CACNA1I, E2F8, ETV4, KLK14, STAT1, PLA2G3, MMP1, IL17A, RNASE6, PAQR7, NEUROG3, CDKN3, SHC3, ALKAL1, PHLPP2, PCDH7, APOB, MUC1, GGTA1, PEPD, RGS16, CLEC4F, MAMLD1, AIM2, LYVE1, CYP1A1, RAB17, REC8, TNFRSF9, NPNT, IFI27, PARP9, EGF, SEMA3E, AK4, CLCA4, SPANXN3, OXCT1, CABP4, WWC2, VTN, PLAT, ASAH2, GBP5, LGR5, TTC39A, G6PC1, CHAT, C4B, TRDN, LAMA4, CYP2S1, CCND1, SCART1, POLQ, ZNF385A, STAB1, RHBDL1, CDH16, IDO1, DPYSL3, MTARC1, SCNN1D, RFLNB, MGAM, TNF, MT1H, TFF2, ISM1, CYP4A11, TSHZ3, FAM111B, GAL3ST1, PRSS35, CLEC10A, USP2, NDRG4, ZNF185, IGDCC4, LPAR6, LRRC20, PCNA, RPL39L, SLC2A9, SULF1, WNK3, GRAMD2A, WHRN, TSPYL5, CDC25A, MAB21L4, CENPE, MITF, CX3CL1, TRPC1, TTC36, TRABD2A, TOX2, GABRE, CD300A, C21orf58, DNASE1L3, DHRS7, C6orf58, ANO4, AIF1, EPHB6, TMEM71, ZWINT, NTS, PYCR3, CA8, OTUB2, MID2, SCN9A, PCDH18, NLRP3, OBSCN, BANK1, WDR62, SAMD4A, LAP3, TENM2, GBP1, PHF24, GSG1, SCT, DERL3, E2F7, TNFRSF18, HSPA4L, PAK3, KIF12, AMDHD1, ARHGAP8, MYLK, DAGLA, NHS, HLA-G, CCDC110, CCDC34, MYOF, MNS1, EME1, RHBDL2, NMUR1, SLC9A7, SIGLEC1, ADAMTS15, BMP4, AMZ1, NEU4, DGAT2, MTHFD2, WFDC2, NEURL1B, CHGB, TUBB4A, FAM234B, ASPDH, FREM1, MSR1, AJAP1, SLIT3, C9orf152, CETP, GOLGA8R, SLC39A4, ANGPTL4, SORBS3, REG1A, PXDC1, RAD54L, EIF1AY, ACE, HRH2, DOHH, CDCA2, ARFGEF3, SLC6A4, PID1, DTYMK, MS4A6A, CD9, SPRED3, GINS2, SLC16A13, SERPINB5, SPINK4, ZNF860, SLC2A5, PLK1, ADGRG4, CARNS1, RGMB, THSD4, A2M, WNT10B, ROR1, TLR7, MUCL3, SLC2A2, CEP55, ODC1, NCAPH, SLCO5A1, KIF23, PHKA1, F10, CPNE7, MPEG1, CDC7, SPC25, UNC93A, MIS18A, PSAT1, IQCK, HELLS, ENPP1, PKDCC, EVA1A, TNFSF13B, C8orf58, SETBP1, RNF183, CDHR5, PDIA5, RUMY4, PHGDH, BRCA1, TLL1, NME1, LATS2, SMAD9, SEMA5A, DEPDC1, SPMIP8, MAD2L1, GHRH, SELENOP, COL1A2, CAPN13, FCRL6, CKS2, P2RY6, NCAPG, DRAXIN, ENTREP2, EFCAB12, APOE, RHOBTB2, HMMR, SLC14A1, NABP1, IGFBP4, ASPNAT, CRHBP, ESPNL, TESC, UBE2T, C4orf50, KIF20A, KNSTRN, CYP3A4, ASB4, CCDC138, ADORA2A, FBXO17, MMACHC, DNM1, SLCO4C1, EPHB3, TNNT3, NKX2-2, DIAPH3, USP9Y, CDK20, IFNG, WNT3, SH3BP4, CBS, TFRC, COL25A1, MYC, PTTG1, PRR11, TACSTD2, NUDT1, MPDZ, TREM2, ARX, JAKMIP1, SLC4A1, EZH2, CIB2, TRPM5, FARSB, LIPA, ADSS1, SERPINE2, TGFBI, UGT1A6, ASPHD2, MKI67, SCARB1, FRMPD1, CYP2J2, C1QBP, GDPD4, MYOM2, NUP62CL, CA7, MIA2, CD300LF, CDCA7L, CD163L1, TRPM3, LRAT, KDM5D, MAPRE3, NEXN, IL4I1, AQP1, CCDC86, UBXN10, SEMA3G, DHDH, C1S, TMEM229A, FNDC4, QPRT, EPHB4, RUNDC3B, PEAR1, ADRA1B, BRCA2, DIRAS2, PLEKHA4, UPB1, DSCC1, BACE2, ZNF512B, MRO, HLF, OLIG2, BST2, IDH2, PTGDR, CTSE, ITPRID1, SLC5A1, KRT7, XRCC2, SYNM, MFAP4, SCAMP5, SLC7A2, TMEM273, CXCL9, EFCAB8, SPHK1, CDC42EP3, SLAMF1, SGO1, CACNA1G, EEF1E1, TMEM237, DBF4, CHRNA5, SAPCD2, PPIL1, EFEMP1, BUB1, MSX2, ASPHD1, FBP1, APOLD1, SIGLEC9, HSPBP1, CARD9, ARHGAP29, BIRC5, SSUH2, IGFBP2, ACBD7, B4GALNT4, SMC4, CENPU, GPNMB, TRIM69, CSMD3, MCM2, FBXO43, TNFRSF4, BEAN1, FMO1, IGFBPL1, CA10, ARG2, EPHB1, SLC5A11, SLC1A1, CNGA1, GPR25, UTS2B, MTHFD1, COL7A1, PHYHIP, F13A1, DPEP1, LRRC25, IL21R, CYP4F11, SPINK2, SAT2, APOA4, XKRX, PLG, ACOT12, PAIP2B, MCAM, NUF2, HES4, RECQL4, PCLAF, CD207, MRAP2, PDGFC, ROBO1, ASPG, ABCG1, PON3, SPAG5, SLC16A9, VSIG4, CXCL14, CD40LG, FADS6, C20orf204, UNC5B, ORC1, ALPI, LRRC63, ZNF154, PLD4, GPSM2, SLC2A7, SPATA18, APOA1, REG3A, IL1RN, LILRB5, CA12, RENBP, CCR4, DYNLT4, NEBL, ACP4, KLRC1, TMEM63C, PLIN2, IFITM3, ACSF2, CPVL, EMP2, RRS1, KPNA2, KLHL32, FRMD1, WNT9B, SNRNP25, TRIM54, ANGPTL1, CIP2A, PIF1, ARK2C, ACAT1, POP1, CALHM1, SYT8, TRIP6, CLCN1, TAP1, SLC22A4, CCNB1, LYZ, IER3, JCHAIN, HSD17B3, LONRF2, HBB, SLC46A1, CYP27B1, MPP2, CDC25B, MS4A8, NR1I3, KRT81, P2RY4, CENPF, ABCA3, CYSLTR2, ORC6, DEPP1, SOCS3, PRAME, HTR7, LRP3, CCDC9B, WDHD1, TROAP, ZFY, SFXN3, PBK, UGT2B11, PRMT5, PAX4, GKN1, ALYREF, LZTS1, DSE, CLIC6, UBE2S, GTSE1, WDR76, DNALI1, KIF15, BRINP2, CCDC102B, ADI1, MCM4, UBE2C, GDPD5, FOXQ1, CLDN18, CHAD, TCF19, OR2I1, ENTPD8, COL23A1, HMGCS2, SMOC2, LRG1, EGR2, HES2, CCNE1, MSLN, VPS37D, VSIG10L, SV2A, ESM1, GDPD2, SLC17A4, GGH, PRDX4, GCOM1, TMEM255A, COL28A1, LMNB1, CISH, OLFM4, CXCL3, OR51E1, PACSIN3, MAOB, SLC7A7, VRK1, TEX35, SP6, LMNB2, SAA2, HAPLN2, TMEM45A, PRODH, GYG2, TYMS, PITPNM3, CXCL12, NOP16, KIF20B, ECE2, LDHB, USP44, KLRF2, H2AX, IL2, PTP4A3, TRIM3, TUSC3, USH1G, GFRA2, ASCL2, TM4SF4, SLC38A5, FSIP2, HMGB3, PDZD7, DOCK4, TRIP13, FOXM1, TREH, TSHZ1, GPC3, TMEM198, SNORC, CENPA, MS4A15, CHST13, PCSK9, EHF, SLC25A48, COXFA4L2, MMP21, IRF5, PRKAR2B, GUCA2A, ADCY5, TMEM86B, ADAMTS10, OTUD1, KCNMB4, PDE6G, TIE1, SPARC, MS4A7, BATF, P2RY12, FAM184A, KCTD14, CENPI, TM4SF20, LRRC32, C1QB, SULT2B1, RAD51, GPRC5B, CA11, RGS13, KLKB1, ASF1B, PDIA4, AURKA, GRIP2, NBEA, MEP1A, ZNF665, AGXT2, CYP3A7, PTH2R, PNPLA1, BMAL2, DDIAS, C8G, GJB3, EDA2R, RHOBTB1, ANK3, SIT1, IL10, ACKR3, MT1A, ABCG2, DMBT1, C1QA, GUCY1A1, SHBG, CCNB2, SLC28A3, C2, DKK4, SLC44A5, KDM8, ANO3, SSPN, TOP2A, SLC45A3, PTPRO, SKA3, LRFN1, MELK, PCDHB14, PMFBP1, HPDL, RPS4Y1, FCRL3, DCST2, TIMP2, ANXA13, BMF, ASIC5, EBPL, ADRA2A, JPH1, FCER1G, OTOF, ABCC2, VNN1, SLC4A10, GGN, GINS3, HTR3E, WNT1, AGMO, CRYM, TAC4, DMC1, NAP1L2, ASRGL1, TMIGD3, MEP1B, OAS3, SLC6A9, TGM4, CHAC2, IL1R2, CHEK2, TIMELESS, SNCAIP, KCNE3, DHRS9, BMP8B, CKAP2L, RIMKLB, ALDOB, CFAP263, TMEM86A, ABCA1, BTN1A1, MYBL2, TICRR, PLCH2, KIF24, DUSP4, ALAS2, SLC5A9, SDK1, ADHFE1, SLC47A2, RNF182, SRM, EPSTI1, MT1G, REEP1, PROM2, CEL, CDCA7, C4A, FCRL4, SFRP5, PRKD1, ALS2CL, KRT86, MSC, LAMA1, MYB, NCR2, ANLN, E2F2, NLGN2, CD36, TLR5, IYD, RETNLB, MICU3, TRPM6, L1TD1, ZNF541, IL6R, AKR1C1, MMP2, CLCN4, WNT2B, MYL4, GPX4, HBA2, ACP3, FCRL5, ISLR2, SACK1D, KIFC3, PSMB8, PLA2G4C, HLA-DOB, GPR162, C2CD4A, ITGA5, VWA3B, PSRC1, NCAM1, MS4A10, PDF, RUMY1, FKBP7, EPHB2, ENPP3, ABHD6, SNRPD1, TMEM178B, ZNF367, ALKBH2, MMP9, CCNO, GIMD1, CYP2D6, KLRC2, ATOH7, FAM163B, EDIL3, CCNA2, MS4A4E, MCC, HAPLN1, FTCD, CCDC149, CENPW, SLC4A3, E2F1, TPM2, TMA16, ZNF215, KLK13, STYK1, COL6A1, RTKN2, EPHX1, CSPG4, PCK1, CDHR2, MARVELD1, SI, STMN1, PIWIL2, LGR6, GPR15, SCN3B, CRYAA, CYBRD1, CDK1, PDE10A, HDGFL3, OIP5, LCN15, KIF18B, SORD, APOC3, TTC9, TNS4, GBP4, SEC14L4, ASIC1, PDZRN3, FOLH1, HMGB2, POC1A, PBXIP1, COL4A1, MYL9, TUB, PLOD2, SKA1, PKIB, CASP5, CXCL10, NTNG2, SLC52A3, NECTIN4, HSD3B7, TDRD5, SHCBP1, FYB2, ZMAT1, GRAMD1B, SLC23A1, CEND1, CAMK2N1, NDC80, GCAT, OBSL1, FCER1A, PODXL, MS4A18, S100Z, CFAP74, DLGAP5, KCNK15, SYT13, RGN, CYP2C8, JAZF1, CIT, NLRC5, FASN, F13B, LYPD6B, DACT1, HJURP, NOPCHAP1, TMEM97, PSTPIP2, TEDC2, TMSB4Y, TLE1, KCNT1, RRM2, NUCB2, NYNRIN, PRX, RNF186, TXK, CDC6, WIPF3, SDR16C5, SGO2, LAMB2, C7, SLC26A3, SHE, KIF14, SPX, ADCY2, PDZK1, ANO5, UGT2B7, SUSD2, CCDC150, L1CAM, PRKG2, HPGDS, PDK4, B9D1, MLXIPL, GKN2, MTHFD1L, LAMB3, THRB, CRTAC1, HAVCR2, ADM, HOXB9, FGF17, SLC22A31, FANCA, SLC28A1, AQP7, PPARGC1A, FCRLB, VMO1, DCN, CCDC152, DCLK2, SIGLEC12, IL7R, ZNF415, SCN4B, VWA5B2, CALD1, SPDL1, FBXO27, NOS2, C1QTNF12, TIGIT, AUNIP, KY, CKAP4, MAP3K6, ANO1, ARHGAP22, SLC6A13, KLHL4, CPNE6, BNC2, DCHS1, APOBEC3B, CA9, AASS, PDGFRA, RIMKLA, MEGF6, KLHL33, SEMA6C, TRHDE, MANEAL, CTNNAL1, AGTR1, C2CD4B, SMPDL3A, KCNN4, CCL25, MED12L, ACKR2, CDC20, AXL, PKLR, PAQR4, CENPM, HAO1, B3GALNT1, CD93, ZBTB16, CYP2C9, NR0B2, FAM20C, LAMB1, KRT80, FOXJ1, FEN1, TNS1, ITLN1, AMPD3, CYP4F2, PLP2, GPRASP1, CXCL8, ARHGAP11A, SNX15, SLC6A12, GNPNAT1, TIPIN, IL26, RCC1, ENPEP, SEMA5B, IFITM1, TGM2, TM4SF5, PTGER2, GRIA3, GUCA2B, NUSAP1, TLCD5, COL5A1, CDH23, OTOP2, ZC3HAV1L, SLC12A2, XPNPEP2, HLA-DQB2, CCDC88A, SEC14L6, LEF1, CSF1R, PLVAP, GFRA3, EOMES, MROH2A, CSMD1, IGSF1, GP2, ALPK2, LDB2, CDC25C, PYCR1, FBXO2, TMEM61, CD163, PKMYT1, SLC1A7, ACER2, GNAT3, ITGA9, KIF4A, GIP, FBLL1, SPATA31E1, IFIT1, CSF2RA, HAPLN3, KLHDC8B, CASP1, SLC22A7, TTK, CAPN6, CNTFR, GLB1L3, GLB1L2, SLC10A2, DAB2, RMI2, SIX4, PRXL2A, CXCL11, LSMEM1, OR2A4, ZNF835, HACL1, CCNF, GSDME, MMRN2, RAB32, PLS3, MCM3, PNPLA3, OXT, NCAPG2, PCSK2, HSPD1, DCLK1, MAP3K20, PHEX, SH2D6, SLC28A2, GOLM1, SLC17A9, CDC45, DEPDC1B, IGSF9, CLC, BUB1B, TLCD4, STIL, SLC7A11, PLLP, CENPH, GAS7, IKZF2, GNAZ, FPR3, RLN2, SPA17, KRT72, SMLR1, EML1, ADAM12, CD209, EDN1, RNF144A, RAB6B, F11, PAICS, LPL, EBI3, HLA-DQA2, ABCG5, ENPP7, DDX3Y, LTB, ENPP5, CENPN, RUMY2, BDKRB2, IGF1, KNTC1, SLC2A12, CHRM1, GCG, CHAF1A, RCN1, SPNS3, MMP24, ACKR4, PLCB4, STRIT1, ERCC6L, MND1, STARD8, CD33, TUBA1B, C3orf18, PRC1, ATP10A, NEK2, TMEM72, KCNJ16, RNASEH2A, SLC22A3, ABI3BP, PRDM5, PSMB9, TP73, GPX2, SHANK3, CDHR1, NT5DC2, TFPI, FBXO16, BMP1, FAT4, SLC26A11, BPIFB1, RAI14, HK2, GGT7, DTL, SLC4A11, TMEM119, SLC22A17, EVC2, CTSV, ADAP2, ANXA10, FGF9, NUBPL, SLC7A1, MMEL1, CHEK1, PRKN, ELOVL2, HIVEP3, RFC3, SULT2A1, SPMIP1, LRFN4, PALM3, POU2AF3, MYCN, AURKB, POU2F3, VWA2, REG4, UBD, FGFBP1, COL3A1, NEIL3, BNIP3, MTFR2, ALDH1B1, ABCB1, ZNF695, PPP1R1B, LTBP1, HSD11B1L, STRIP2, CPED1, DUOX2, BMP5, LOC124900467, GPT2, AHRR, RASGRP2, CTSG, MYBL1, IGSF23, SERTAD4, FOXP3, AK7, EVC, FBLN2, MCM10, MCM5, KIF2C, NELL2, SYT11, MS4A4A, LAIR1, AAMDC, ASPM, MYO7A, KCNQ4, EFHC2, UGT1A4, MUC5AC, PDZK1IP1, GGT1, GNLY, LAYN, CDT1, TOMM40, GZMB, CENPK, WARS1, SLC13A2, SAMD5, C1orf105, RRM1, VWCE, MME, GINS1, PDXP, OTOP3, DPF3, TYROBP, SMC2, SLC15A1, COL18A1, ADGRG3, RACGAP1, GRID2IP, TMPRSS6, CBX2, RRAGD, THOC3, TMEM52, LRRC74B, HMCN2, SIGLEC15, AQP10, GABARAPL1, GINS4, CTSL, SPC24, MYEOV, PARM1, CXCL13, CYP4B1, ALDH1L1, OSBP2, LCN2, EXO1, DUOXA2, NDN, NRCAM, HBA1, KIF18A, SPEG, SIRT4, FANCI, CEACAM18, ABCA10, TACC3, CMKLR1, PFKFB4, CXCL5, IGF2BP1, CD4, TANC2, OSBPL6, KIF11, NDC1, HROB, F7, CTSW, RUVBL1, TMEM132A, KIF19, DTX1, ODAM, FAT3, TNFSF15, LCT, CDCA8, SIGLEC7, PALD1, ARL9, PIMREG, INSM1, TNFRSF8, AGR2, TTYH2, BATF2, ACADM, EDNRB, THBS1, EMX1, SLC19A1, HPX, CMYA5, TMEM26, KLHDC7A, TRPV3, MXRA5, RAD51AP1, NR4A3, PGC, POU2AF1, COL6A2, SLC5A12, MAPK11, COL12A1, RAD54B, SH2D7, AKAP5, MAPK8IP2, PARPBP, PHLDA1, SEMA6B, ECT2, EPHA8, H2AZ1, ADAMDEC1, LAMA5, CLSTN2, CA2, TFEC, UTY, EDN2, FLCN, ZWILCH, CLSPN, DPCD, BEST4, RSAD2, TPX2, GZMK, ZBTB7C, IL17REL, SAP30, BTNL9, CHAF1B, FAM20A, CRIP3, APOH, SOAT2, SDS, TMEM132E, SLC6A19, SOX4, XCL1, TFAP2A, PRSS23, OLFML3, SERPINA12, POU2AF2, GRIN1, PTPRT, DKK1, SH2D1B, IFI44L
Column: 41435_2025_356_MOESM6_ESM.xlsx-Significative_DEGs-ENSEMBL; 41435_2025_356_MOESM6_ESM.xlsx-Significative_DEGs-GeneID

Genes (1434): CSF2RA, OTOP2, VPS37D, PMFBP1, PTTG1, SLC10A2, PAK3, AGXT2, SNCAIP, GZMK, ISLR2, CYP4F2, CYP2C9, IYD, RPS4Y1, ATP10A, SYNM, MMP21, ACE, CCDC9B, KRT72, HAPLN3, FAM111B, CARD9, PLCB4, CSF1R, CD36, SLC28A3, FARSB, CD33, C4orf50, GFRA2, PDZRN3, MYEOV, CCDC110, SORBS3, MRO, SCN4B, APOA4, TMPRSS6, CYP4F11, FBXO43, TMEM132A, RCN1, SH2D7, PTGDR, TUBB4A, NR1I3, FRMPD1, CEL, PTPRO, LTBP1, TREM2, RMI2, NBEA, GGTA1, MMACHC, MTFR2, DNASE1L3, CLEC11A, TIMP2, CASP5, DPEP1, STMN1, OR2A4, TMEM273, CDC25C, EBI3, TTC9, DIRAS2, P2RY6, NTS, PDF, GOLM1, IFITM1, PRR11, CPNE6, OLFML3, BRCA1, CD209, GJB3, TCHH, PCLAF, PIMREG, PRC1, COXFA4L2, GKN1, KCNA6, ANLN, CALD1, OBSCN, CYP4B1, PHF24, STYK1, KRT7, PALD1, SLC5A12, ABCG5, EFCAB8, ABCC2, IL6R, TRIP6, S100Z, RUNDC3B, MYOF, KLRC1, DTYMK, QPRT, DEPP1, RAB32, AKAP5, SAP30, MCM10, IL18, IFI44L, CXCL9, CCDC86, BRCA2, LOC102723407, USP9Y, EPHB4, C1orf105, KCTD14, MKI67, CCDC152, ALAS2, DPYSL3, ADSS1, XRCC2, PYCR1, SMPDL3A, ASPDH, ACSF2, THRB, LMNB2, DSE, DOHH, IKZF2, B9D1, IDH2, MAP3K20, PON3, AIM2, DIAPH3, TLR5, TENM2, BEST4, C1QA, FCRLB, AMPD3, HES2, LYZ, FSIP2, MAD2L1, CAPN13, FBP1, SPATA31E1, CTLA4, CARNS1, SLCO5A1, TMEM71, NCAPG, FAT3, LDHB, EDN1, LAYN, FPR3, ALYREF, AQP7, ADCY2, PLS3, KLHL33, FKBP7, C1QBP, SLC5A9, TLCD4, PHGDH, EME1, DDIAS, P2RY4, RRS1, SIGLEC12, MCC, CYP3A7, NLRC5, PTH2R, SLC5A1, TMSB4Y, CAPN6, GGH, ENTREP2, TRIM69, VWCE, CCNB2, LRFN1, MCAM, VRK1, PTGER2, LILRB5, COL5A1, EDN3, TAP1, CLCA4, ADORA2A, LRRC32, SAA2, SHC3, ENTPD8, ITLN1, ADRA2A, CXCL8, CXCL10, TUB, RECQL4, KLK14, SAMD5, FOXJ1, STAT1, ZBTB16, LDHAL6B, B3GALNT1, GPRASP1, SCAMP5, SLC2A9, KRT81, PCDH7, NDN, RUMY2, TRABD2A, TLCD5, FCRL3, AHRR, SLC6A13, SLC6A4, GRIN1, HK2, MYO7A, TMEM132E, CYP3A4, UBD, TM4SF20, HIVEP3, AASS, CCNO, BMAL2, CMYA5, DCN, SLC38A5, MFAP4, CDHR2, TMEM229A, KLKB1, BACE2, PHYHIP, OIP5, RHOBTB2, HBA1, GABRE, SYT8, DHRS7, GPR25, PHLDA1, TFEC, C2CD4B, TFAP2A, SOCS3, RLN2, CENPI, APOA1, HRH2, HAVCR2, PACSIN3, ISM1, GINS2, CIP2A, TRO, NHS, COL7A1, PDGFRA, KLK13, MSR1, LCN2, CDC6, TXK, OTUD1, CYP4A11, A2M, COL25A1, IQGAP3, CBX2, FBLL1, TNFRSF18, TLL1, VTN, PRKN, IRF5, UGT2B11, RSAD2, ECE2, SMAD9, BATF2, CDKN3, PAX4, GZMB, SEMA5B, PCDHB14, DHRS9, TMA16, ZBTB7C, MSX2, SERTAD4, LGR5, PLOD2, EPHB6, CKS2, MED12L, HSD17B3, GOLGA8R, GLB1L2, POU2AF2, WWC2, E2F1, F7, APBA1, NLGN2, LRRC74B, PKDCC, TNFRSF9, SLC25A48, IL1RN, TIE1, ACP3, PLK1, PLK4, CHEK1, TFF2, TYROBP, ADI1, CLEC4F, KIF12, SEMA5A, GRAMD1B, SDR16C5, CTSV, CLSPN, MYL9, ALPI, G6PC1, POU2AF1, KRT80, SYT11, C1S, DCLK1, GSDME, MRAP2, KIF23, AQP1, SLC1A7, SLC6A12, LEF1, FCRL5, TRDN, OBSL1, RPL39L, OR51E1, PAICS, MTHFD2, DPF3, KCNN4, ARL9, CRYM, KCNMB4, ODAM, SPANXN3, SLC17A4, KIF20B, C20orf204, SLC17A9, DDX3Y, GTSE1, VWA5B2, PSRC1, ASPHD1, ZNF367, NUF2, SLC7A11, NEBL, CNTFR, TMEM119, CCDC138, CDH16, ALDH1L1, RFC3, CD248, SHCBP1, SHBG, SLC47A2, ATOH7, POU2F3, MT1G, ZC3HAV1L, JAZF1, GDPD4, MNS1, SLC52A3, SIGLEC9, LRG1, E2F7, CTSG, MT1H, PLG, LTB, CDCA5, HLA-DOB, PTPRT, TMEM26, WDHD1, ERCC6L, MID2, KLRC2, PDZD7, FRMD1, CHAF1A, GDPD5, TSPYL5, CKAP2L, TFPI, APOLD1, RETNLB, MPP2, SULT2A1, AURKA, FAM234B, COL12A1, SPNS3, GINS1, SSPN, STRIP2, C8G, PDGFC, CDC45, HBA2, IGSF9, LCN15, RHBDL2, MYBL1, H2AZ1, MS4A7, NKX2-2, SFRP5, KNTC1, PRX, FCER1A, CA2, DUOX2, TESC, ABCA1, SIGLEC15, SMOC2, HMGB2, GINS4, CMKLR1, BUB1B, GIP, IL10, VSIG4, SCT, RCC1, PALM3, SNRPD1, BNC2, ACKR3, PCNA, L1CAM, CENPA, LIPA, IFI27, ANO5, MMP24, PODXL, ZWILCH, MGAM, GYG2, GRIP2, EOMES, TMEM45A, CSPG4, ACBD7, SPX, ADCY5, UTS2B, SLC28A1, BDKRB2, SEMA3G, AK7, GP2, TGM4, RUMY4, WIPF3, DCST2, SLC4A11, SLC22A4, GCG, ZWINT, IFITM3, MYBL2, HES4, IGDCC4, SLC9A7, NPNT, CCL25, DERL3, WHRN, ITPRID1, ODC1, ADAMTS10, PHKA1, ADGRG4, RRM1, RAI14, SEMA6B, UGT2B7, CETP, HSPD1, PLLP, PDE10A, CYP27B1, TLE1, IER3, DOCK4, CCDC34, CDCA7, TUSC3, MSC, SLC5A11, AURKB, SLC28A2, IGFBP2, DKK4, TMEM52, SLC4A10, SLC6A9, UGT1A6, PRDX4, TEX35, KIF4A, CXCL11, SCARB1, LRRC20, RAD54B, AGTR1, ARHGAP8, RIMKLB, ESPNL, L1TD1, COL18A1, DNALI1, ABCA10, PLIN2, MEP1B, ACER2, GPR15, MELK, LAMB1, EEF1E1, SUSD4, PID1, HPGDS, SIGLEC1, TMEM237, ALPK2, TNS1, SMC4, GLB1L3, CIT, AXL, PARPBP, JPH1, SLC2A12, RAD54L, BMP8B, CABP4, PKMYT1, DBF4, REG3A, SAMD4A, SLC15A1, DUSP4, DNM1, KLHL4, GRAMD2A, LZTS1, FGF17, NR0B2, COL3A1, MUC5AC, ORC6, STAB1, FYB2, BRINP2, SLC2A2, IGF1, BUB1, CENPK, SLC12A2, CYP1A1, DRAXIN, NECTIN4, SDK1, TEDC2, CISH, ADM, LRP3, WNT3, CSMD3, PRSS35, TIMELESS, IQCK, GUCA2A, MAOB, FLCN, ANXA13, FBXO27, CHAF1B, NEU4, PDIA4, CA7, SV2A, PDZK1, SPC24, EPHX1, PXDC1, CD4, EDN2, REC8, CALHM1, WNT9B, TGM2, MIS18A, ITGA9, ZNF385A, PSAT1, SLC22A3, TIPIN, VMO1, CPVL, EIF1AY, MLXIPL, IGSF23, MAPK11, FANCA, EGF, AIF1, GKN2, C2, MCM4, GPX4, THOC3, CHRM1, NUBPL, NOP16, RTKN2, SLC46A1, CXCL12, CCDC102B, WARS1, SORD, CCND1, MUC1, IFNG, KIF18B, ETV4, HLA-G, CCNE1, FREM1, UNC93A, HBB, SHANK3, CNGA1, SPINK2, CD163L1, CLEC10A, UTY, CTSW, CXCL14, FEN1, PCSK9, PDE6G, MS4A18, HPX, CHEK2, TYMS, NOPCHAP1, SH3BP4, OLFM4, OTOF, ANO4, EXO1, PROM2, PSTPIP2, MIA2, SKA3, UBXN10, SNORC, DAGLA, KNSTRN, TMIGD3, LYVE1, GCOM1, CENPE, MT1A, TANC2, CDK20, DMBT1, EVA1A, POC1A, EDNRB, PEAR1, ANK3, EML1, C9orf152, GAL3ST1, KIF15, SMC2, OAS3, ASPG, LAP3, ASIC1, KLHDC7A, ACADM, TRPM5, APOBEC3B, KPNA2, CACNA1G, SLC16A9, C21orf58, KLHDC8B, TMEM61, ASCL2, PCK1, TTYH2, EFEMP1, DAB2, OTUB2, ROR1, CDC42EP3, FBLN2, NT5DC2, KCNT1, C1QB, MS4A8, GPR162, SLC7A2, TNFRSF4, FCRL6, ABCG2, RGS13, F13B, MTHFD1L, IL26, SLIT3, MAPRE3, FOXQ1, MXRA5, AAMDC, HPDL, LAMB3, SOX4, REG4, IL17REL, C4A, OXT, CD300LF, ENPEP, PAIP2B, CDC25B, TACC3, PPIL1, NUSAP1, ASF1B, TREH, ACKR4, C6orf58, INSM1, NDRG4, OTOP3, NEK2, ALDH1B1, SEC14L4, CA11, GCAT, NUP62CL, NCAPH, EPHB1, RASGRP2, SAPCD2, SIRT4, CBS, EBPL, GDPD2, EMP2, GPSM2, RRAGD, PRMT5, TNFSF15, BMP5, TTC36, MS4A15, SI, PLD4, SLC16A13, TROAP, KIF18A, CRTAC1, ZNF541, CD163, KCNJ16, TFRC, EVC2, SULT2B1, PARM1, RUVBL1, CPED1, MAP3K6, TOP2A, LGR6, ADGRF5, CEND1, FOLH1, PFKFB4, LAIR1, PPARGC1A, SH2D6, PKLR, SLCO4C1, SLC7A1, STRIT1, ASAH2, SCART1, BANK1, SLC4A1, CRYAA, VNN1, LPAR6, AUNIP, UPB1, RUMY1, SERPINE2, SPA17, NELL2, SHE, KDM8, PDIA5, CHAD, ASRGL1, REEP1, F10, CDC20, MPDZ, MYL4, PARP9, RNF186, SLC23A1, SPAG5, TTK, KLHL32, AQP10, SULF1, PLP2, KIF20A, MT1M, CRHBP, MROH2A, XCL1, LATS2, CKAP4, SPMIP1, BST2, MTARC1, HMGB3, BIRC5, NRCAM, TNF, SCNN1D, ADHFE1, WNT10B, ZNF695, TGFBI, LAMB2, SEMA3E, COL4A1, FAM163B, TK1, OSBPL6, HLA-DQB2, NLRP3, FTCD, TOX2, SLC2A7, IL4I1, SLC1A4, LSMEM1, CXCL13, UGT1A4, SLC14A1, HAO1, NMUR1, CDT1, PIWIL2, GGT7, SLC39A4, KIFC1, RAD51AP1, ADAP2, FOXP3, GNAZ, ZNF215, SGO1, ZNF185, SOAT2, HACL1, LRRC63, HELLS, GAS7, DLGAP5, CAMK2N1, RFLNB, MEGF6, MICU3, CLC, MYC, TLR7, USP44, PDK4, FOXM1, PITPNM3, GPRC5B, TP73, TMEM255A, MSLN, TOMM40, PKIB, STIL, TMEM86B, KCNQ4, TRPM3, CD300A, NABP1, XKRX, ARG2, CA9, PLA2G4C, SRM, KCNK15, MAPK8IP2, FCRL4, IFIT1, MITF, LRFN4, ASIC5, SLC45A3, F13A1, CHAT, KIFC3, VSIG10L, MPEG1, GINS3, LPA, PRDM5, GNLY, BTN1A1, C3orf18, FAT4, SLC22A17, SLC19A1, KLRF2, C1QTNF12, CYP2J2, IGFBP4, MME, DUOXA2, ZNF154, GNPNAT1, CSMD1, TRIM54, DACT1, CDCA7L, MS4A6A, CYP2C8, IDO1, KIF19, TIGIT, SLC22A7, AGMO, TPM2, NCAM1, CDC25A, BNIP3, ASPNAT, RENBP, ABI3BP, TDRD5, SUSD2, MEP1A, MMP1, PLAT, SKA1, HOXB9, POLQ, ARK2C, WFDC2, ESM1, CENPW, ALDOB, FAM184A, RAB17, FMO1, PRKD1, HTR3E, SETBP1, GPNMB, CHST13, EFCAB12, FASN, GPC3, SH2D1B, OXCT1, SERPINB5, PCDH18, ENPP1, OSBP2, C7, CD9, CENPF, BMP4, RAB6B, SLC26A3, PRKAR2B, UBE2S, GBP5, CD40LG, CCNF, SEC14L6, TACSTD2, MMEL1, ABCA3, EDA2R, TMEM86A, ARX, CDH23, RNF183, TMEM198, SPARC, MUCL3, USH1G, ANO1, TRIP13, CDC7, HTR7, ANGPTL1, PDXP, CCR4, STARD8, TSHZ1, NCAPG2, IL1R2, TM4SF5, NR4A3, NCR2, ZFY, NEXN, NOS2, ANXA10, ALS2CL, CEACAM18, DGAT2, EPHB3, AMZ1, CYSLTR2, SERPINA12, PLA2G3, GUCA2B, HROB, SLC13A2, PNPLA1, PDZK1IP1, TCF19, ADRA1B, CYP2B6, MCM3, PBK, GRIA3, MS4A4A, ITGA5, SCN9A, DPCD, MANEAL, SLC7A7, AKR1C1, DKK1, SIX4, ENPP7, EMX1, LONRF2, GBP4, HLF, MAB21L4, LRRC25, VWA3B, RACGAP1, RIMKLA, HSD3B7, ADAM12, SDS, EPSTI1, H2AX, C4B, IL21R, BTNL9, CHRNA5, CTNNAL1, ENPP5, FAM20C, CTSL, KCP, E2F8, WNT1, C1QC, ARHGAP29, LDB2, USP2, HMCN2, DYNLT4, CFAP263, HAPLN1, IL2, NDC1, RNF144A, MYLK, AGR2, MMP23B, EPHA8, DSCC1, NDC80, LYPD6B, CD207, HSPBP1, THSD4, PYCR3, CENPN, EGR2, GGN, PCSK2, MCM2, GUCY1A1, SGO2, GNAT3, ARFGEF3, ANO3, GABARAPL1, ANGPTL4, SACK1D, CYP2D6, COL28A1, NUDT1, MYB, SLC1A1, ZNF665, KDM5D, ELOVL2, LRAT, NME1, GGT1, IGSF1, MYOM2, CIB2, ECT2, MMRN2, COL6A2, PLCH2, ARHGAP22, APOB, CACNA1I, COL23A1, TRPC1, EFHC2, ZNF512B, UNC5B, CLCN1, KRT86, SPRED3, CA12, KIF2C, BMF, AK4, TRHDE, DCLK2, TMEM97, KIF14, GPT2, GPX2, ZNF835, CFAP74, PRSS23, MCM5, CDCA8, DEPDC1B, DEPDC1, POU2AF3, SPINK4, MAMLD1, EVC, SPATA18, PSMB9, SPC25, ABCG1, ABCB1, E2F2, CLDN18, ALKAL1, FGF9, CCNA2, TRPM6, WDR62, COL6A1, KIF24, AJAP1, PRXL2A, TNS4, MND1, ACOT12, PRODH, SAT2, LPL, RNASE6, SFXN3, IGFBPL1, AMDHD1, SPEG, WNT2B, ACKR2, XPNPEP2, ENPP3, SNRNP25, KCNE3, TRPV3, PAQR7, PNPLA3, GIMD1, CASP1, MS4A10, RGS16, ACAT1, CLIC6, ADAMTS15, CPNE7, MS4A4E, THBS1, SLC9A4, F11, RRM2, IL17A, SMLR1, CYP2S1, SNX15, GRID2IP, CLCN4, WDR76, HMGCS2, ASPM, PIF1, SIGLEC7, CDHR1, WNK3, ZNF860, CHAC2, BPIFB1, PLVAP, CCDC149, TICRR, HLA-DQA1, KY, SLC22A31, PPP1R1B, CENPM, PAQR4, MARVELD1, MMP9, CA8, FNDC4, POP1, PHEX, GFRA3, PEPD, ADAMDEC1, NUCB2, ARHGAP11A, TTC39A, C8orf58, APOE, HAPLN2, RAD51, LMNB1, SIT1, NAP1L2, FGFBP1, GBP1, BMP1, GSG1, TSHZ3, CENPU, SPHK1, TNFSF13B, LAMA4, TRIM3, ASPHD2, IGF2BP1, REG1A, CDK1, SLC4A3, RHBDL1, CXCL5, DTX1, LIPC, NYNRIN, EDIL3, TPX2, CRIP3, CCDC150, MTHFD1, CD93, PBXIP1, CEP55, CLSTN2, LAMA5, LCT, JAKMIP1, PGC, FAM20A, FADS6, ORC1, PRKG2, JCHAIN, MYCN, SLC6A19, SELENOP, DCHS1, SLC44A5, NEURL1B, CCNB1, TMEM178B, CX3CL1, RGMB, CA10, GHRH, DTL, PTP4A3, IL7R, OLIG2, CENPH, TMEM72, PDCD1, CYBRD1, FBXO2, MMP2, SP6, ZNF415, ZMAT1, CTSE, RGN, TM4SF4, NEIL3, COL1A2, PRAME, C2CD4A, RNASEH2A, SEMA6C, VWA2, SLAMF1, HDGFL3, ALKBH2, NTNG2, CCDC88A, EHF, UBE2C, BATF, SPDL1, FBXO16, ROBO1, P2RY12, SLC2A5, HJURP, ADGRG3, NEUROG3, SLC26A11, SYT13, EZH2, ASB4, APOC3, SSUH2, FANCI, SCN3B, RNF182, HMMR, SPMIP8, HSPA4L, EPHB2, PHLPP2, B4GALNT4, RHOBTB1, BEAN1, DHDH, TNNT3, DMC1, CHGB, CDHR5, ACP4, APOH, CXCL3, TAC4, FCER1G, KIF11, LAMA1, TMEM63C, PLEKHA4, HSD11B1L, FBXO17, NCKAP5L, UBE2T, TNFRSF8, TUBA1B, CDCA2, ABHD6, PSMB8
Column: 41435_2025_356_MOESM6_ESM.xlsx-Significative_DEGs-SYMBOL

Paper: PMC12527925 (part 1 of 2)
